Paper: PMC11538672
Source: Rummagene, which extracts columns of genes from supplementary tables. Genes are given as human symbols even where the study used another organism, and not in the table's order.

Column: ADVS-11-2404926-s001.pdf-8-Gene
Genes (16): CFH, EGFR, C1R, MYC, GAPDH, MASP2, CXCL8, ERBB2, MTRES1, MTRF1, MTO1, FOS, CD59, MCL1, ACTB, JUNB

Column: ADVS-11-2404926-s001.pdf-10-Genenames
Genes (28): RCC1, HSPA8, HSP90AA1, EWSR1, CTNNA1, AP2M1, AP2A1, DHX15, RBM14, SFPQ, STAT3, DDX21, ILF3, SUPT16H, UBTF, PPP1CB, TOP1, PPP2R2A, EIF4A1, YWHAZ, ZNF326, AP2B1, FUS, PPP1CA, BRD4, TBL3, EEF2, DDX5

Column: ADVS-11-2404926-s001.pdf-11-MAPK3
Genes (11): AP2A2, PGAM5, EEF1G, CTNNB1, EP300, INTS3, SRC, WDR1, EEF1D, PPP2R1A, WDR36
